Paper: PMC10983874 (part 1 of 7)
Source: Rummagene, which extracts columns of genes from supplementary tables. Genes are given as human symbols even where the study used another organism, and not in the table's order.

Column: nihpp-2024.03.14.585066v1.nxml-Table_2-of_background
Genes (8): THAP11 ZNF143 MITF SREBF2 SOX10 NRF1 ZBTB33 TP53

Column: media-1.pdf-1-Gene
Genes (15): TFE3 SOX11 FOSL2 TFEB MITF JUNB SOX10 ATF3 SOX2 SOX4 SOX3 BATF BMAL1 USF1 TP53

Column: media-1.pdf-2-Gene
Genes (23): GABPA SREBF1 JUND FOSL1 ZNF143 ELK3 TFE3 YY1 NRF1 JUNB FOSL2 TP53 SREBF2 ETV1 ELK4 MLX ELF1 ELK1 ETV5 ETV4 THAP11 ZBTB33 BHLHE41

Column: media-1.pdf-3-Gene
Genes (37): LHX5 ZNF354A ETV5 PITX1 FOXD4 ZNF77 ZNF587 ZNF208 ZNF74 PBX3 ZNF80 UBP1 NKX6-3 ATOH7 SOX17 ZNF213 ZNF189 ZNF43 MYT1L MEIS3 PRDM10 MESP1 AHRR ATF6 BCL6B ZSCAN1 SOX30 ESRRB MAFG NFIX TBX4 SCML4 ZNF649 FOXA2 ST18 FOXD2 ANKZF1

Column: media-1.pdf-4-TBX15
Genes (38): HES1 ZNF557 ZNF19 EMX1 ZNF577 ZNF398 POU2AF1 ZNF670 YY1 TFEC SP2 SETBP1 BARHL1 TFAP2A ZNF540 ZNF423 NFIL3 ZNF18 ZNF341 CRX HOXD3 HMG20B DMBX1 CREBL2 SMYD3 PPARD MTF2 MYCN ZBED5 ZNF7 ZNF667 ZNF254 AHDC1 THAP2 ZFP2 TFAP2E ZNF26 RELA

Column: media-1.pdf-5-ZNF146
Genes (23): ZNF441 ZNF366 BACH1 ZNF214 ZNF599 ZNF615 ELK4 KLF17 SCMH1 HOXB2 AKAP8L ZNF8 ZNF311 NEUROG2 FOXR1 PHF1 PHF21A ZHX1 ZNF266 BATF2 HOXC8 ZNF41 TSC22D1

Column: media-1.pdf-6-Ensembl_ID
Genes (26): TRMT10B GPNMB ZNF100 HLA-DRB5 TDRD5 RMI2 APOLD1 NPIPB2 PEX6 RABGEF1 MGAM LRRC37A2 CLEC18A ZDHHC20 NMRK1 XRRA1 NRG4 INPP1 SNX19 SRA1 MAPDA WBP2NL CD46 CORO7 CDIP1 DDX59

Column: media-1.pdf-6-Gene_Name
Genes (27): ZNF100 SRA1 LRRC37A2 MGAM TBCE PEX6 HLA-DRB5 APOLD1 TRMT10B CDIP1 CD46 CLEC18A RABGEF1 NRG4 SNX19 INPP1 CORO7 MAPDA ZDHHC20 DDX59 WBP2NL GPNMB TDRD5 XRRA1 NPIPB2 RMI2 NMRK1

Column: media-1.pdf-7-ENSG00000033327; media-1.pdf-7-GAB2
Genes (26): ARL17B NUP42 DSCC1 MGRN1 HLA-DMA ZSCAN26 PSMD13 TARS3 ZNF404 CFAP119 SCARB2 GRK4 SLC35F5 NAPG ALDH8A1 LCA5L DBF4B ARL14EP EPB41L5 KNOP1 RNASEL ZNF682 GLIPR1L2 ARL16 ATG10 CCDC163

Column: media-1.pdf-8-ENSG00000103168
Genes (32): PNPLA7 INTS10 ZNF266 FERMT3 USP40 YJU2 ZNF253 ZKSCAN1 MALRD1 RNF157 FRRS1L PHACTR4 LRRC37A HLA-DRB1 TIPIN ZNF334 ZNF589 ZNF429 CENPP TIE1 KANK3 ZNF552 SPINK9 EEF1AKMT3 NPIPB9 APIP LSM6 CHRNA5 LINC02210-CRHR1 GET1 GNMT NT5C2

Column: media-1.pdf-8-TAF1C
Genes (31): TIPIN MALRD1 ZNF266 ZNF253 FERMT3 CHRNA5 NPIPB9 USP40 EEF1AKMT3 YJU2 GET1 PHACTR4 ZNF334 APIP ZKSCAN1 INTS10 TIE1 ZNF429 NT5C2 RNF157 ZNF589 LSM6 FRRS1L LRRC37A CENPP KANK3 PNPLA7 HLA-DRB1 SPINK9 ZNF552 GNMT

Column: media-1.pdf-9-ENSG00000242574; media-1.pdf-9-HLA-DMB
Genes (17): CDK10 RBL2 CERS5 SF3B2 HLA-A SLC9C2 FAS GALC CCDC40 GALM EXOSC6 KANSL1 AS3MT CYP2D6 SMUG1 EFHB CNKSR1

Column: media-3.xlsx-Sheet1-Transcription_Factor
Genes (427): EMX2 FOSL2 ETV5 MGA HNF4G SOHLH2 HSF1 MAFA RELB HMBOX1 CREM IRF5 TBX1 SP8 NR2C1 ARNT2 NFYC TBX18 KLF11 POU6F2 ELF1 IRF4 ATOH7 MAX ZNF282 POU5F1 SIX1 YY1 EOMES ELK4 PKNOX2 NR1I2 MAFG EHF JUN ZBTB7C TFDP1 KLF5 ELK3 RUNX1 GATA4 NR2F6 HIF1A ZBTB7B TCF7L1 ELF2 IRF8 FOXK1 NFE2L2 SREBF1 ATF3 OVOL2 PKNOX1 RELA SPIB MEF2C EMX1 ZNF140 TEAD2 REST HES1 SPIC FOXN3 GRHL2 VEZF1 BACH1 TEAD3 DLX6 FOXG1 STAT2 TBX19 PPARD NR6A1 POU2F2 KLF9 PRDM4 SP1 ZNF136 TWIST1 SOX13 FOXH1 PAX6 XBP1 CUX2 ESR1 E2F7 ZBTB7A SNAI2 E2F1 TEAD1 MITF IRF9 ZNF24 ZNF75D HESX1 TLX2 NFIA HNF1B NEUROD2 POU2F3 ZNF317 TP73 GLIS2 ZNF148 NFIL3 RARG JDP2 KLF13 NFE2L1 FLI1 ZEB1 RORA ZNF682 NFIC CEBPB RFX4 HSF2 ETV2 NFKB1 FOXC1 MSX2 HEY1 KLF10 RBPJ SP4 GBX1 MAFF PBX1 POU3F4 ZNF143 NHLH1 HES7 NR1D2 LBX2 HNF4A BHLHE41 GRHL1 LEF1 TCF7 ZNF740 SMAD3 ZIC4 OSR1 CREB3L4 NFYA HES6 OTX1 ETV6 LHX6 ZNF341 FOXA3 RUNX2 NFATC3 ZNF16 ESR2 MAFK BHLHE22 GLI3 EGR4 SOX10 ZBED1 FOXD1 YY2 SREBF2 ZNF528 ZBTB12 ETV3 GATA2 OLIG2 TCF7L2 ONECUT2 PRDM1 PLAGL2 SMAD5 TFEC RFX5 ZBTB6 TGIF2 SOX21 ETS1 NFYB POU3F3 MSX1 ZNF384 EGR1 TBX6 ELK1 PLAG1 SPI1 PPARG FOXC2 ALX3 E2F6 PRRX1 HES2 MYCN NR2F1 MEF2A IRF1 PROX1 NFATC4 BARX2 NFIX HIC2 SOX12 KLF4 MEOX2 HES5 NR2F2 SPDEF ASCL1 FOXP1 TFE3 GATA6 TP53 MTF1 ESRRA TBX21 ONECUT1 GLIS1 ERG KLF6 SNAI3 CENPB TBX15 GATA1 LMX1B TAL1 TBR1 NFATC2 TEF MEIS3 USF1 MYBL1 SOX18 DMRTA2 VSX1 RHOXF1 NR2C2 SP3 ZNF274 IRF2 PROP1 ZNF460 FOSL1 IRF3 E2F3 TBX2 THAP11 CREB1 CREB3 POU3F2 FOXO4 KLF3 TCF3 ATF7 EGR2 POU2F1 RXRG KLF16 CEBPE VDR CTCF ETS2 ZFP57 SOX2 TFCP2 HSF4 RORB SOX9 NFKB2 NHLH2 BHLHE40 MXI1 MZF1 SOX8 IRF7 BCL6B ELF4 SCRT1 VAX1 CEBPG NRL HEY2 IRF6 GLI2 FOSB NR1H2 VAX2 PAX5 GMEB2 MLXIPL HOXD3 ZIC1 POU3F1 HLF ZNF410 MEF2B DBP INSM1 ZNF135 ESRRB ZIC3 TFAP2C RFX2 PPARA RFX3 TFAP2E KLF17 NR3C2 TCFL5 DLX5 KLF2 NR1H4 CUX1 TP63 ERF ZSCAN29 E2F4 GCM2 JUNB HINFP MYB STAT3 RUNX3 KLF15 MAF SMAD2 SOX15 HNF1A RFX1 ATF2 ZBTB26 MNT EBF1 GABPA POU6F1 THRB ZBTB32 TCF12 ZKSCAN1 REL DMRT3 MYC TEAD4 ETV1 ETV4 EGR3 BATF3 NR4A1 ZBTB33 ZNF652 NR1I3 SCRT2 RREB1 EBF3 JUND FOXP2 ZNF449 SP2 MAZ ARGFX BATF NR4A2 POU4F1 ZNF684 CLOCK THAP1 TBX5 GLIS3 RXRA MEIS2 NR3C1 MEF2D BCL6 SMAD4 MEOX1 ARNT FOXK2 ZNF382 ZKSCAN5 MLX MSC AR MNX1 TFAP4 NRF1 OLIG1 RARA FOXO3 TFEB ATF4 PBX2 VENTX RARB GATA3 DRGX PAX3 CEBPA NFIB FOS TGIF1 PBX3 CEBPD PRRX2 SP9 SNAI1 PAX7 USF2 RFX7 ZNF263 TCF4 CREB3L1 MEIS1 ZIC5 ATF6 NEUROD1 RXRB STAT1 ZNF354C SOX4 SRF FOXF2 BACH2 IKZF1 NR1D1 LHX2

Column: media-3.xlsx-Sheet1-Target_Gene; media-4.xlsx-CapSTARRseq_Genes-Target_Gene
Genes (2277): TGOLN2 SPIN3 ZNF217 PLIN5 MED11 INO80C CACNA1C SEMA4F SPRY4 CPEB1 AK1 TMTC2 ORC6 LRFN1 FOXM1 RABL2B PRUNE2 PEAK1 SLC22A23 PSMC1 IPO5 SCRT1 KCTD13 ELAVL2 ZNF233 BTG1 SLC9A5 MTMR4 KLHL7 TMEM18 TLR8 FEM1C MYD88 SLIT1 OVOL2 CDK14 SNPH DDX60 RBPJ MS4A4A KCNJ10 PJA1 SENP1 HMSD SPOCK2 PLIN3 POGZ CDHR2 CNRIP1 CNIH4 TGFB1 UBXN2B SIRPA RAC2 EFNA1 MAGEF1 BMAL1 RTN1 RNF14 CD40 MDGA2 CHUK SCLY KLF13 TMIGD2 UBE2T ZNF512 AP2S1 CATSPER2 ZDHHC11 PTMA TUBA1C PITPNM3 HRH2 RYR3 RHOJ SUGP1 GABBR1 ACSS2 DBNDD2 NEURL1B C19orf38 IQSEC1 IRAK1 RANBP1 NME2 BSCL2 GNAQ CNTNAP1 RNASEH2C SHBG ARHGAP31 PPP2R1B AXIN1 FBXO22 SLC1A4 MIER3 KCNAB2 DCLRE1B RFX8 CRYBB2 PPID DHX16 SMAD4 SLC4A7 CDC6 PAAF1 ASPA GMCL1 TSHZ3 SYCE1 LDB3 MOCS3 CAPZA2 GXYLT2 GOLGA6L9 GNAS PLCD1 DNAJC14 SUFU NTRK2 BLOC1S2 ZRSR2 ACRV1 TMEM8B RERE KLHL24 REV3L ZNF544 AKR1E2 RAD9A SH3PXD2B CRTC3 CRELD1 KRT19 ALG9 TRIM45 FAM131B KLHL26 SMARCA5 SERTAD2 JPH3 SLC30A5 MT1A JAKMIP1 DHX37 ARK2C TTC5 DIP2C DDX42 CEP68 VKORC1 RFX4 CHST5 SRCAP RLBP1 SNX33 CAPN11 TAC3 OTUD3 ZNF517 TOB2 ADIPOR1 CBY1 HAAO CASP8AP2 COL13A1 CMBL ST8SIA5 HSD3B7 S100A11 CAPN2 FBXO6 HECW1 AQP4 LMF2 HSD17B1 IPPK SNAPC4 USP51 RABGEF1 CCDC57 ST6GALNAC4 INPP5E GMEB2 UBQLN4 EIF3K SMYD5 CLSPN TOP2B CCDC47 MTHFR NEURL4 GOSR1 NUP160 ALPL SLC48A1 SREBF1 PPM1M CCDC28B LHX2 GLIPR1 JTB DNAH5 GNAI2 PDE4A MAL REST RNF13 ITGA2 MEPCE SYT3 SIDT1 ENAH PLEKHO1 KATNA1 SCMH1 PAMR1 RASA2 CSGALNACT1 ZNF709 DLK2 MCF2L ARHGEF25 NTN1 MYT1L SPSB3 EXOSC1 SLA PPP2R2C GHDC E2F1 ZNF687 CNTFR EXOC4 SCAI STK33 TANC1 PTP4A3 MYLK4 LYNX1 LTBR NBL1 CLCN7 GPT ADA GPATCH4 FBXO9 QRICH1 SFTA2 PM20D2 CLU IL12A CPO SLC18A1 NSA2 IMPA2 CDH22 RSBN1 SBNO2 FARP1 ENTPD3 PMVK GRIN1 TGFA CAMK2N1 LRRC1 AP1G2 CDK5R1 STXBP5L VSNL1 HMGCR EIF2A B3GNT5 KCNA1 ANKRD12 EFR3B ST6GALNAC5 HELLS DDA1 PACSIN3 MYO9A CPNE5 SEC63 AKAP12 NWD1 PIGM PANK1 WFDC10B NETO2 TTYH2 PPP1R9B BCAR1 GALK1 TRPV2 LRFN2 USP28 HTT NOC4L LBR MYH14 PLLP POLH MYO1E RBM34 MSI1 AGAP3 AHDC1 GBGT1 BRD4 ADISSP SNN GEMIN6 USE1 ATP11A SYTL5 MMP24 FAM53A SNX21 CRHR2 RAB3IL1 CBLL1 NOP2 HEXIM1 RANBP9 PIGQ TMCC2 HNRNPUL2 NEDD1 OR14I1 KIAA1671 HNRNPA0 SLC7A8 CAPS MAP4K5 DOHH HEXB APAF1 CDKN2D PPP3CA CHST3 SLC16A8 B4GALT4 GGCT EMILIN1 SH2B3 KHSRP DNASE2 SCAMP5 ATP6V1B2 PHF12 C10orf90 TMEM106C BMF EPB41 TMEM179 DMXL2 SPAG9 KIFAP3 MYPOP TBL2 HEPACAM CYP46A1 CXXC5 LIFR DCAF15 ICA1L LHPP MFSD11 VEPH1 SNX31 CBX1 C19orf44 ZNF558 ARID1A SEC16A CDCA4 SLC17A5 IGDCC4 CACYBP RHOB TTC1 G3BP2 PON3 PIK3R1 CDKN1A SCUBE3 TUSC2 DNM3 CHID1 SERPINB6 UNC5C CD226 ANGPTL2 TOR1B FOXK2 IQCK HMGN2 ENC1 NRGN SRD5A3 ZNF382 PARD3 SPACDR ZMYND10 SNTB2 PNPLA5 STX1A TSPAN8 RPGRIP1L KCTD10 ADD2 SLC44A3 SASH1 PSMD14 AGA TMEM125 IFITM3 NCAM1 MOSPD3 KCTD1 TNC PLEKHH1 SV2A SLC31A2 ADAMTS10 SCARA3 MON2 SGTB ITPR1 EFCAB6 DPCD TNFRSF13C VAMP1 ROBO3 HSPA2 PXK TG GPR153 ARRDC1 RAB11FIP5 TEC ZC3H12D CSF3R FHOD1 LZTFL1 SHROOM3 RFC1 MUC1 BAG4 TTC23 MICALL1 LUC7L3 CRTAC1 EGR1 STX1B MALT1 WIPF2 CYP7B1 RRP12 PILRA RTN4RL2 POP1 SLC22A15 WDR54 MAP6 FAM163B SLC11A1 TRIM54 PSMA5 PRKCSH SRRM4 PNMA6A HPSE TP53BP2 EFNA5 CTXN2 ESRP1 CPNE9 DICER1 USP32 NTM ZNF74 BRAP FBXL19 ERF FAM194C RANBP10 KIF17 WNT10B AGAP2 PPP1R10 IFNGR2 PACSIN1 PHLPP1 ZIC1 DCAF17 MCAM RNF216 SYNC PPM1G STT3A COMMD3 EEF1A2 MYADM PGM2 SPATA22 LLGL2 BRSK2 SYNPR PHKG2 SLC16A9 FYN ITPKB TBCD PRR3 HECTD2 MMS19 DNAJC10 TRIM69 PPP4C LRRC20 JPH4 MAGI2 ZNF575 PTGR1 ENTPD6 FARP2 LRRC25 SETD4 DMKN ACSBG1 SEMA6B GABRB1 IL2RA KCNH4 CORO1C PPP2CA AHNAK2 SLC46A1 RELT GPAA1 MEF2D CENPT PEA15 SLC35F1 RIMS2 NEDD4L XAB2 DHRS3 CASKIN1 KCTD15 CNTN2 MGAT5B VPS26B EIF5 ISY1 DAPK1 IGFL4 GNAI1 ING4 GLB1L3 SH3BGR TAB2 CHPF ARPC5L MLLT10 SRRM1 NQO2 OBSL1 FNIP1 CLDN12 SERPINB9 CELF1 ACAP3 ZNF385A OCM GRK6 F13A1 DNAL1 RYR2 PSME4 ANKRD22 ANKRD46 XKR6 POLR1E ZSCAN23 SLC75A1 RBM8A PIN1 NARF CHTF18 SPG11 FILIP1 PGLS MCF2L2 CALY CSPG4 LRRC37A HYCC2 TULP3 NEK6 CHRNB1 PPIL4 PTP4A2 ZNF783 PPL IL10RB RAD51C GGA1 PPM1F STAT6 PADI2 GPR176 CDC42BPA PDS5B SYNGR1 MBD4 RNF10 CELF2 CLIP3 PCLO KIF1C ITGB1BP1 NEFH MBTD1 BRD9 DOC2A TRPV3 ATP2B4 SLC1A2 CHKB MYO18A MANF KIF1B EVI5L MTA3 QTMAN ZNF672 NFKB2 NIPAL3 PFDN2 DHDDS EYA1 DNAJC5 RASA3 CHST11 PIP4K2B SLC12A5 IFT38 ZNF706 CPM S1PR3 CABP1 KCNB1 MCTP1 TNFRSF1A ANXA6 PRKAR1B PTPN5 ZNF207 VPS54 MRO DET1 SCD CCDC78 NFE2L1 AEBP1 TRIM3 PPP1R16B KLC2 SNX1 FBXO27 ZNF324B CLN8 CMTM7 ARHGEF2 GTF3C2 CLASP2 COL8A2 KCNC2 FLNA RNPEP QKI REEP5 TP53TG5 XTBD1 TMEM14A CASP2 ZNHIT2 PEX14 NPR2 NENF POU2F1 KLF16 MOB2 TMEM67 HYI PTPRZ1 ZMYM1 CAMK1D MED19 DPF2 EYA2 ARF6 TYW2 SHF ANKS3 RAB26 C3orf18 NKAIN1 PSMD4 ZNF274 GPR137 PI4KB ZFAND2B DOCK1 ZNF513 CA14 FGF17 RCL1 THAP3 MAPT NOLC1 SDF4 ATAD3C TTC39B IL34 TRIM11 ST6GAL1 ATP1A3 CNN3 CIB2 MACF1 TMEM81 IFT81 PRAM1 LY6E LRGUK NICN1 ZNF219 ZNF441 GLP2R SNCB GNG8 CPNE7 ZNF555 RNF220 NCOA6 NCDN KHDRBS1 NME1 PGD TSC22D2 RAD54B TRIM16 SH3BP2 MSH4 RADIL PSEN2 HSD11B1L ARF3 PCNT UBIAD1 TRANK1 SAMD13 LHFPL4 TCTN1 MAPKAPK3 TSNAXIP1 DLGAP3 GIPC1 ARHGEF10L C2CD4C ATF7IP SON PLEKHH3 SIAH1 SMARCC2 PCDHGA3 SAFB RANBP3 FA2H WDR31 DAZAP1 RNF141 ZNF800 SMG7 TRAK2 FBN2 EYS PYY ZNF135 MADD SPRN GRIK5 RSPH9 SH3YL1 SGSM3 GLIPR2 ITGAM RBM5 SOX12 ATP6V1H LRCH1 STX16 STARD10 GYG2 AGRN RHBDD2 TCF7L1 ARL4D PIGH ASCC1 GGT1 AMOTL2 PKD1 HAPLN2 E2F6 GNL2 ARHGEF10 SHISA9 FOXN2 SULT1C4 CABP4 GAB2 AVPI1 NF2 CCNI FBXW10B CNN2 TBC1D22B PDZRN4 FAM81A LRTOMT PHF21A PSMB7 LEFTY1 STK11 ARHGAP5 TTLL12 GSN PCDHGA7 FBLL1 MAPDA NEK3 STAU1 SLC44A5 ATP1B3 RNFT2 NDOR1 DDX17 ZGPAT ARHGEF18 B9D1 RAB11FIP3 ACHE ATG13 PMM1 KIF3A PITPNM2 MEGF10 TIGD5 PAQR8 GNG7 CSPP1 SKP1 ABCA7 DBN1 APH1B UBXN11 PCYOX1L GPR162 CXXC1 AXL WNT10A RBM19 SLFNL1 DTX1 GPR107 SLC35A2 TBC1D1 LGALS3BP NUDT16 WDR12 GPR68 GLIS1 SYNJ2 OTUD7B ZNF821 ZNF621 EIF3B DORIP1 PFKP KRI1 FRMD5 KAT2B NAA40 TAP2 GGCX PLD1 TRAF4 ATP13A3 VWA1 FOLR2 THOP1 VEGFA GPR26 INSIG1 RASAL3 CBR1 ATP6V1C1 GNA13 UBE2L3 ADAMTSL4 KIF22 COL16A1 GATAD2B ABLIM1 DIRAS2 SVEP1 PDCD1LG2 ZNF334 CIAO1 ZNF76 INHA TRIOBP HHIPL1 HSPH1 GPM6B CLSTN3 TCHP FOXG1 ARHGAP30 CLDN15 POPDC2 CUBN NUAK2 PSMD9 CCNB2 SLC44A1 BCL2L15 GZF1 DAB1 FADS1 PPP4R2 PNMA1 AMIGO1 CDH4 HRK CALCOCO1 CNOT12 APPBP2 SHC1 MPDU1 CACNA1A LMTK3 ZNF283 IGSF8 SUN1 NPC2 NOS2 PCDHGB5 KDM2A NECAB2 CDC25B B4GALT2 LY86 HPCA KDELR1 PPFIA1 ARFGAP2 TRIM6 ST6GALNAC6 SNAP47 SSNA1 CDK5R2 REPS1 ATE1 KBTBD11 ELMOD3 CDKN1C ARPP19 JSRP1 AMPD3 XRCC6 RAB2B NUP210L TBC1D22A HTR3B MLST8 FZD3 ELOF1 ELL2 JAKMIP3 MLXIPL GPN1 RNF25 ANAPC13 MCTS1 GRN MFAP3L SGK2 SET SH3BP1 PRDM1 OTUD5 PIP5K1C SF3B4 FCER1G EXOC2 PLIN4 PNMA2 IFT140 YTHDC2 PLEKHB1 KHDC1 CRADD ZBTB37 GAPDH MS4A7 DIRAS1 ANKRD35 LRRN2 PODN STK16 TCIRG1 ACD SH2D5 SYCE2 SLC12A9 PREX1 SURF4 PDZD8 TTC3 TCP11L2 OTOA GFRA2 ARF1 PSD3 CORO6 SLC13A3 SEMA4A MAT2A CAMTA1 QSOX2 MYO10 AIF1L EPHX1 SLC23A2 PEX26 SLC6A9 PRRT2 TP53I11 PARP15 NGDN RASGEF1A SLC12A4 ENPP6 PIGV POLR2F NDRG2 CDC34 SRRD PYROXD2 LGR5 CAMK2G EIF4B SCN8A LPGAT1 ZKSCAN3 EIF3D ZDHHC7 CIMAP1D SMPD1 PDE4B FANCM PON2 PHC2 GOLM1 GAB1 CACNG6 DTX3L ZNF3 RAP2B TLK1 GJB6 PCDHGA10 WDR20 ZNF671 BMP7 ZNF410 BEST1 NAPB RNPS1 ATP2A2 PNPLA6 GRIN2A FICD CALM1 ST3GAL1 MAD1L1 ZBTB48 PLEKHA7 EIF4E1B SLC26A8 SIRAL1 GABRA4 ZNF136 ZNF195 MEIS2 YAP1 CCT3 TTC39C TTC33 RALB IL17RC MDC1 BCAN PDYN PRDM11 P2RX5 REEP2 CWF19L1 KCNK12 NEK9 PKNOX2 AP4S1 CSNK1G1 RBM47 PHGDH RIPK1 PHRF1 PDE1B IFRD1 RASSF1 FRMD8 CIT TRPV1 WNT7B EFNA3 IPO13 PGAM1 GPR3 ASPHD2 ACTR6 ITGA2B ADIPOR2 GABRB3 PPP3CB UBE2Q2 EDC4 CCDC106 PSMG4 MOG RIC3 FSCN1 C14orf93 EPHA3 ATP1A1 ZNF619 STX18 COMMD7 CPLX2 EPHA10 PRKAR2B NPAS3 PTK7 MAP3K10 NFE2L2 SPESP1 ZNF277 PIP4K2A PTPRK KCNS2 MAG SH3BP5L CPNE2 DDAH1 PHF3 KDM1B SNED1 ARPC2 CENPK CDK10 TNFRSF14 CKAP4 BCAS4 TDO2 MUS81 ZNF700 ATXN7L3 KCNK4 PGP CFAP68 SLC45A4 JRK MYO1F ENOX2 SLC7A7 ASAP2 BRD10 ARHGAP39 DOCK3 LRRC69 ARAP3 PLEKHG2 SERP2 ISG20L2 RYK SLC11A2 LARP1 FBLN7 FBXO16 NASP STAT4 DPYSL3 FIBP POLR1C FMO5 PRKAA2 B4GALT7 MBOAT7 TRIM73 PITPNM1 PHTF1 ZNF678 ASB8 BTG2 AGAP1 FAM151B NDST2 FGFR3 B4GALNT1 TXNIP HCRT TCTA CLDND1 MORN1 ATP6V1G1 GLI2 VASP CTDSP1 TBC1D12 AGPS ULK3 CDIPT ABHD14B RBM38 SPMIP3 TRERF1 GLT1D1 PACSIN2 RHBDL1 TANC2 SETX PSMA4 SYP MED22 FNDC5 GBA1 BOP1 MORN4 PTPRN THY1 PEX10 SULT4A1 SOX10 TMEM231 TRIM22 ZNF521 ZNF48 RPUSD1 IKZF4 VWA5B2 ADAM9 NPM2 CREG2 ZNF506 SYNPO2L LEF1 MYO1B TRIM65 MFHAS1 CALM3 RALY YWHAZ SRRM5 ATG9A TP53 DCLK3 IGSF3 SUB1 BOD1 FGFR2 SLC4A2 FRMD6 LMBRD2 MTMR10 CDC42SE2 RNF20 ARHGAP12 KBTBD12 PLEKHA2 LRP4 GNL1 NLRP2 MAP7D1 CCDC6 ANLN EIF3L MAPK1 TRIM5 DFFA BCR IL17RD ZFTRAF1 LTBP3 FAM89B RGS19 TTLL9 APPL2 TSLIG1 PRPF3 YPEL3 WDHD1 ZNF750 BRI3BP PICALM PLTP PLD3 MAST1 AACS ARSF TRIB3 TNFSF13 CNPY2 CYTH4 CH25H ZNF397 ERAP1 NPC1 OR2T11 ESYT1 UGCG NOVA2 PRKCG SLC7A11 WWC1 ZNF346 ITGA7 KLHDC10 VMAC DEF8 SUPT16H RTN3 ZNF251 TPST2 NDRG1 SAP25 PAQR6 ROCK2 UBE4B CCDC24 TMEM132C DDT ZBTB7B DNAJB12 THRAP3 RASSF7 NTRK3 EFTUD2 AGBL2 DYNC1I1 SH3GL1 NEIL2 PSMB2 PACS2 TMEM145 ADAMTS14 MAEL SENP6 P2RX4 NCBP2 ZNRF3 ZGLP1 DUSP14 CLMB UCHL5 CCDC34 APBB2 TACC3 RIMS4 VRK3 NFASC ABR HEATR3 TMED9 CFL2 USP54 SPEG RBCK1 GRK4 EHD1 SIRT2 FKBP11 MKRN3 CCDC25 RFFL SCYL1 GNB3 TBCB RGMA SRRM3 SNRPB CHD5 MFNG TP53RK ZIM2 CECR2 COPS7B KCNIP1 SNRNP200 ACTL6B TCOF1 ZC3HAV1 ZNF692 EED TNFRSF10B SLC8A2 TLCD1 CMTM6 GLUL RFX2 MANEAL NT5C2 C5orf34 ADAMTS4 CEACAM19 DUS1L CUEDC1 CARNS1 CELF3 REEP1 CYP2E1 RAI1 SLFN11 MT1X TUBA4A SIRT6 AMZ2 PI4KA C19orf47 ST7 GALM PASK ERRFI1 ALG3 MATN1 CHADL TGFB2 TRDMT1 RNF207 SRPK3 GLI3 ELMO2 STEAP2 IFITM2 ANKRD13A TRIM46 KLHL32 ANKRD16 TRIM34 MATK FBXL7 RSPH3 PWWP2A TMEM170A FBXO34 PEX6 UNC93B1 BAZ1B MT1M SPDYE5 PREP ATF1 UBAC1 PKIG OSCP1 CPLX1 STRN XRCC1 TOLLIP ABCC9 POU2F2 STK17A DNAH17 QTGAL DCX ZNF708 HOOK2 SEMA3B ELL CDKL2 SLC38A1 ZNF185 LPIN1 ACVR1B SRSF12 BST2 DKK3 HRH1 SORBS1 ANKRD28 ANKRD42 POP7 LIMCH1 POM121C ZBTB46 DNAJB11 PREX2 FBXO10 ATP13A2 CDK3 SMAD1 SURF6 CYB561D1 TAS1R1 NFIB SORT1 MAPK13 DRC10 EZR NMNAT1 ANXA4 ZMYM2 CEP78 TUBA8 NOXA1 UNC80 ATP6V0A1 SECISBP2L GRM1 ABCA2 SHANK1 MOAP1 NLRP12 PHLDB1 STRBP INCENP SLC6A17 ATP6AP2 RUNX1 GNPDA1 TLR7 DOT1L SLCO1C1 DNM1 HYCC1 CNP CEP350 ETS2 MIDN DLG2 ZNF154 BCL6 SLC35F5 MLF2 PDIA2 MMP17 ITPK1 NMI DAPK2 SNX3 GXYLT1 HM13 ARRDC2 ARHGEF4 APBB1IP PARP9 DNAJC5G NEFM FXR2 HIRIP3 SERINC3 C1QTNF4 KIF1A TRPS1 RAB27B ZNF565 AKTIP ADNP ZNF285 CHD7 DPM2 OAF FMNL1 CROCC CDC14B PARP2 TNR DOCK4 DAGLA HGSNAT NAT14 MITF GCHFR WRAP53 IL12RB2 RBPMS MYH7B PRRX1 FKBP4 GABRA5 PAK6 TBL3 RBBP5 HIP1R MPP7 ERCC3 MYL6B KLHDC8B CNKSR1 MAP1LC3B CABLES1 YPEL5 RSPRY1 SEMA4C PHF23 HPCAL4 NTN4 STEAP1 DNAJC22 DCTN2 MED25 ZIC5 ZNF586 BAIAP2 PSAT1 LIN7C CHAC1 SH3GLB2 SFI1 CCDC134 TXLNA POLD4 ELOVL1 NUP214 NAB2 RGS20 WSB1 PSRC1 AK7 HAUS3 MRFAP1L1 DCP1B TYW3 KLHDC8A ZNF211 KIFC2 IGSF11 HOMEZ TMEM219 CCDC159 SIDT2 MRI1 ZC3HC1 RAB43 KDM4B NCALD CSTPP1 ZNF518B DYNLL2 LTBP2 JAG2 MAPK8IP2 BBS2 TFIP11 CYB561 PARD3B SPRY2 FLOT1 CDK18 FCHSD1 THRA LRP1 MYO6 MAPK6 FTL EPN2 MYO15A PBXIP1 DEPDC7 INA ARHGAP23 FGF14 CHRD CNOT7 PAPSS2 KNDC1 PTK2 HELZ IRF2BP2 ARAP1 ARHGAP27 CYTH1 SLC26A4 PYCARD NCOR1 VEZF1 NCOA5 TNFRSF10C FAM91A1 CACNG8 TFCP2 MAD2L2 PPM1B DBNDD1 IFI6 MAX SAT2 LAMC1 ELFN1 DVL2 CRB2 SIAE UBP1 SLC27A2 ZNF362 ALOX5 HPS1 KCNMB1 IGFBP7 ANKRD52 CDR2 SCAMP4 LAMP2 TOM1L2 AP1B1 DPT TIPRL ADPRH ATAD2B FBXW7 PTGR2 ARHGAP1 RPGRIP1 VPS37C HK2 TRIM8 CDH2 SGIP1 FRMD4A SOAT1 TRAPPC9 RAPGEF3 ERMN ZFP91 BTBD2 AQP9 SH3TC1 TSC22D4 ZNF625 ADAP1 RAPGEFL1 ARRDC3 CLSTN1 NIPAL2 SUMO1 FAM76A USP47 ATP6V1E1 CEBPB CDH8 CD72 PAPOLB PCDHGC5 METRN HAGHL SURF2 TBC1D13 HNRNPL LGALS1 API5 GALNT11 PPARGC1A EBF4 PRMT8 SLC6A1 DNAJC27 SLC15A3 PLA2G6 ZFR2 ZNF608 TRAF3IP2 NKIRAS1 DHX58 HTRA4 KPNA5 ZNF536 BAZ2B SDR9C7 FABP7 ARL15 ZNF57 SH3BP5 TRIM26 CHST6 GALNT9 TRIM62 PRPF39 PFKM AFMID R3HDM2 COLEC12 VCL WDFY2 SLC2A5 FSIP1 SEMA6C PTPN1 DUSP8 EDIL3 IFT54 PLCB3 TNKS2 CCND2 SGMS1 RIN3 STK38L ZNF146 KIF5A ICAM5 PMP2 ATP6V1D SF1 NEFL LIX1L ZNF609 RANBP6 HS1BP3 PPP2R2A STX4 FDFT1 FAS LPL DRP2 ARK2N TUBA1A TPPP CACNA2D3 NCKAP5 SPATA13 PPP2R2D ATG9B CRTAP KLF15 ARHGAP21 PPP1R16A BCAP29 AKT1 ENO1 TMEM198 ZNF326 SLFN5 SLC4A10 CHIC2 SBF2 RNF40 PGBD1 SPATA2L TFR2 KCNJ8 HSPG2 LEO1 SMAD6 AS3MT TUB ALDH3B1 KSR1 DLGAP4 TARBP1 PCDH15 BMP8A MLX SMARCD3 MYH10 ARL6IP4 IGSF9B ATP9A ZNF229 FAM178B ANGPTL4 DMTF1 KLHDC4 RNF208 GPR61 RAB40C ZNF133 ZNF75A JUP BGLAP DAB2 PEBP4 CCKBR NIPAL1 ABCB9 FKRP FBXO41 EIF3J WNT6 ZNF282 KIF3B MAPRE3 IFNAR1 RAB6A IKBIP PPIA PDGFRB DIXDC1 COBL SCD5 KCNC4 PCF11 PCDHGC3 ZNF423 IRAK2 MAPK9 ZNF420 DNAJC25 FMNL2 LGALS4 TJP1 PDPN C12orf76 TBPL1 USP20 PACS1 DUSP7 NCOR2 FBXL18 VPS35 SKAP2 TIGD4 GALNTL5 PTGDS RNF24 ZBTB4 ADCY9 TFPT TMEM50B IFT46 ENOSF1 DSCAML1 AMBRA1 PCDHGA1 CD244 MLXIP PIK3IP1 ACYP2 DCLK2 RABEPK KCNK10 SERPINB1 MICAL3 MERTK ZNF471 ZNF2 ENPP2 ZNF500 PRKAG2 PELI1 SGK3 ZFHX4 CTNND1 GNB5 YPEL2 NMNAT2 DDX51 MS4A6A GPM6A JAM3 OSGIN1 TNRC18 SRGAP1 GPRC5B TTC17 TRIM37 PRKCB ZNF200 GAK INTS10 LRRC28 SNRPD3 ZDHHC22 SLC35D2 CLTB NOTCH1 GTPBP2 PARP12 S100B SERPINE1 PPFIA4 SHMT1 JMJD4 SERPINF1 COLEC11 LIPA GDPD1 SYT7 STAMBPL1 FADS3 AGBL3 UBL7 UBE2M PTOV1 ZDHHC8 HAPLN4 ADAM15 ZSCAN30 MMP14 APOL1 LSP1 CEP250 FAM131A SLC22A17 SLC1A6 GJA1 ZIC2 CACNA1D FBXO17 SORL1 PARP6 SLC35B4 MAP6D1 SUN2 INSR RNF167 ANAPC16 ZNF772 PSD ITGA3 SLC43A1 TRIP13 SRCIN1 DDHD2 DDX6 GABRG3 CIRBP TRPC4AP OTUB1 KLHL25 KCNC1 TRIL CDK5RAP2 ZBTB43 GSS SDCBP RBM23 LGMN SIPA1L1 TMEM218 PBX4 CELF5 LCP2 CAMLG CRMP1 TLR1 IREB2 CHGA KREMEN1 RTN2 ARHGEF40 PMP22 DRC4 KIF13A MARVELD1 TMTC4 TBC1D17 MPPED1 RAP1GAP2 MPP4 C20orf203 RAPGEF6 SGK1 GMPR2 PFKFB3 SPATS2 ZDHHC5 PRICKLE2 GSTA4 HABP2 NAGPA NEURL2 HMGXB4 SRGAP3 RAB5C FGF11 TBL1X VAPB TANK BIN1 ERGIC1 SNX32 SEMA6A HES4 LUC7L FES CLUL1 PHYHIPL RELL2 POLE3 NHSL3 HMGA1 PRR5 KIF7 RAB13 CAB39 SRP68 ARL3 CTBP2 CACNA1I ZHX3 PSMC3IP MORN3 LMNA CLEC2L RASD2 DLG4 NTNG2 FNBP1 VMO1 DUSP1 INF2 CX3CL1 ZBTB20 WNT9A PHF21B ST3GAL3 ATG2B LIMA1 ZFP36L1 MEIS3 POP4 SAMD4B PLCH2 CPPED1 ZNF697 MT1G PCBP2 SEZ6L2 EFNA4 TLR10 KIF3C METTL3 NLRP3 ZC3H14 NUDT16L1 NME7 SSR2 SLC30A3 KCNN1 TMPRSS9 PGCKA1 BCAR3 NUFIP2 TNRC6A ZNF235 FANCA LUC7L2 RNF26 RECQL5 ADORA1 PNMA3 ADD3 CPSF7 NECAB3 TJAP1 TUBB3 POLK SLC4A3 SMOX NSMAF UCHL1 DNTTIP1 CASKIN2 DGKA PCBP4 CCNL2 PITPNC1 OGFOD2 PPIP5K1 MS4A14 RGS9 OSTM1 DTWD1 EBI3 TPM2 RNF212 DOCK7 ANKRD13D NPHP4 SYT13 ATF7 MT1E SUMO3 CREB5 GFOD2 KIF6 TMEM60 LZTS1 ACOX1 DNAJC12 CARM1 GLTP PRKAG1 BIVM ITCH SGSM1 RASAL1 CALD1 TMOD3 INPPL1 PEX19 FCHO1 KCTD7 IL27RA USP24 GNB1L QPCTL FKTN EWSR1 PELP1 ABHD6 TMEM132B ARFIP2 ATXN7L2 MC1R SH2B2 ENHO FUT8 NBPF10 RHOF GABARAPL1 GOLGA7 EI24 PPP3R1 HIP1 ZFYVE27 HMG20A ITGB8 NRXN2 ATP1B2 TSC1 SPTBN4 CKAP5 PSMD2 MLLT11 FUS RGS3 THAP6 TMC6 YWHAG SSRP1 CBL SLC41A2 CRYAB ZNF667 WWOX WFDC3 POU3F2 TUBB2A MBTPS1 STK25 NRN1 DDOST DOCK5

Column: media-4.xlsx-CapSTARRseq_Genes-Transcription_Factor
Genes (59): DMRTA2 BHLHE41 EGR1 BCL6 BCL6B ATF2 ASCL1 CTCF CEBPA CEBPB BHLHE22 TEAD1 MEF2C E2F3 KLF15 ARGFX FOXP1 E2F4 NFIB CREB1 CENPB CUX1 ETV6 BATF3 ARNT2 BACH2 BARX2 CEBPD ATF3 RORA BACH1 JUND ALX3 ETV1 FOXN3 BATF E2F6 MEF2A CREM ETS1 EHF FOXP2 EBF1 CEBPG CREB3 FOS ARNT AR FOXK2 ATF6 E2F7 ATF4 CUX2 KLF3 ELF1 CREB3L4 CLOCK E2F1 ATF7

Column: media-4.xlsx-Entire_Gene_List-Transcription_Factor
Genes (81): ATF7 HSF1 CEBPD KLF9 ALX3 ELF2 CREB1 ATF2 CUX1 DRGX EGR1 FOXG1 BACH2 ARNT CUX2 BCL6 ATF4 BHLHE22 ETV1 BHLHE40 GLIS3 LHX2 FOXO3 JUN CTCF JUND MEF2A VEZF1 NFIC RORA ATOH7 NR6A1 MEF2C CEBPB PKNOX2 EGR3 ARNT2 KLF15 EBF1 DMRTA2 CREB3L4 ASCL1 ZEB1 CLOCK CREM BATF FOXP1 FOXK1 FOS CENPB ARGFX NFIB CREB3 BCL6B ETV6 TCF4 ELF1 BHLHE41 E2F3 DBP MEIS2 FOSL2 MAF CREB3L1 E2F4 POU6F2 CEBPG ESRRB BATF3 FOXN3 E2F1 ESR1 ATF6 AR E2F6 BACH1 BARX2 ETS1 CEBPA ATF3 EHF
